Paper: PMC3266217
Source: Rummagene, which extracts columns of genes from supplementary tables. Genes are given as human symbols even where the study used another organism, and not in the table's order.

Column: 1471-2350-12-150-S1.DOC-0-Gene_Symbol
Caption: 52 genes that contribute to folate-mediated one-carbon metabolism were identified (Additional file **1**)  Additional file 152 genes in the folate-mediated one-carbon pathway  Click here for file
Genes (38): CTH, AMT, GCSH, FOLR2, GLDC, MAT1A, GGH, GNMT, FPGS, MTRR, CELF1, HSPA8, MTHFD2, FOLH1, FTCD, MTR, FTH1, MAT2B, DMGDH, DHFR, DNMT1, GART, DNMT3B, CBS, ALDH1L1, MTHFS, MAT2A, BHMT, FOLR3, MTHFD1, ATIC, AHCY, MTHFD1L, AHCYL2, AHCYL1, FOLR1, MTHFR, DNMT3A

Column: 1471-2350-12-150-S1.DOC-1-Gene_Symbol
Caption: 52 genes that contribute to folate-mediated one-carbon metabolism were identified (Additional file **1**)  Additional file 152 genes in the folate-mediated one-carbon pathway  Click here for file
Genes (12): SLC46A1, TCN2, SARDH, SLC19A2, TYMS, UBE2N, TCN1, SLC25A32, SLC19A3, SHMT2, SHMT1, UBE2I

Column: 1471-2350-12-150.nxml--Gene_Name
Caption: nearly identical with or without adjusting for nutrient residuals. Further adjustment for the MTHFR rs18011**3**  The most statistically significant associations (P ≤ 0.005) between single nucleotide polymorphisms and the Alu methylation phenotype a, b, d, fGNMTDNMT3BSLC25A32MTHFD1LAHCYL2SARDH
Genes (14): MTHFD1L, MTHFD1, SLC19A1, SLC19A3, FTCD, CBS, GGH, DNMT1, TCN2, FOLH1, CELF1, SARDH, ALDH1L1, GLDC

Column: 1471-2350-12-150.nxml--Gene
Genes (6): SLC25A32, SARDH, AHCYL2, MTHFD1L, DNMT3B, GNMT

Column: 1471-2350-12-150-S5.DOC-0-Gene
Caption: B-6, or B-12 interaction coefficients reached FDR-significance (FDR-adjusted P value ≤ 0.2; Additional file **5**)  Additional file 5Gene-nutrient interactions and plasma homocysteine. The most statistically significant associations (P ≤ 0.02) for SNP by nutrient interactions in relation to the plasma homocysteine phenotype for men in the Normative Aging Study  Click here for file
Genes (16): GLDC, ALDH1L1, DHFR, AMT, DMGDH, MTRR, GNMT, MTHFD1L, FTH1, DNMT3A, MTHFR, GGH, CTH, BHMT, SARDH, MAT1A

Column: 1471-2350-12-150-S6.DOC-0-Gene
Caption: B-12 that reached FDR thresholds for statistical significance (FDR-adjusted P ≤ 0.2) (Additional file **6**)  Additional file 6Gene-nutrient interactions and Alu element methylation. The most statistically significant associations (P ≤ 0.02) for SNP by nutrient interactions in relation to the global genomic DNA methylation phenotype (Alu elements) for men in the Normative Aging Study  Click here for file
Genes (17): SLC19A3, AMT, BHMT, TCN1, TCN2, GART, TYMS, DNMT3A, SLC46A1, SLC25A32, SARDH, DNMT3B, GLDC, CELF1, FPGS, ALDH1L1, AHCYL2

Column: 1471-2350-12-150-S2.DOC-0-Gene
Caption: 5**2**  Additional file 2330 folate-related SNPs assayed in men in the Normative Aging Study  Click here for file
Genes (7): AMT, ALDH1L1, AHCYL2, AHCY, ATIC, AHCYL1, BHMT

Column: 1471-2350-12-150-S2.DOC-0-Gene_1
Caption: 5**2**  Additional file 2330 folate-related SNPs assayed in men in the Normative Aging Study  Click here for file
Genes (5): CTH, DHFR, CBS, BHMT, CELF1

Column: 1471-2350-12-150-S2.DOC-0-Gene_2
Caption: 5**2**  Additional file 2330 folate-related SNPs assayed in men in the Normative Aging Study  Click here for file
Genes (11): DNMT3A, DNMT1, FPGS, FOLR3, FTCD, DHFR, FOLH1, DNMT3B, FOLR2, DMGDH, FOLR1

Column: 1471-2350-12-150-S2.DOC-1-Gene
Caption: 5**2**  Additional file 2330 folate-related SNPs assayed in men in the Normative Aging Study  Click here for file
Genes (8): GLDC, FTH1, HSPA8, FTCD, GNMT, GGH, GART, GCSH

Column: 1471-2350-12-150-S2.DOC-1-Gene_1
Caption: 5**2**  Additional file 2330 folate-related SNPs assayed in men in the Normative Aging Study  Click here for file
Genes (6): MAT1A, MAT2A, HSPA8, MTHFD1L, MAT2B, MTHFD1

Column: 1471-2350-12-150-S2.DOC-2-Gene_1
Caption: 5**2**  Additional file 2330 folate-related SNPs assayed in men in the Normative Aging Study  Click here for file
Genes (8): SLC46A1, SLC19A2, SLC19A1, SHMT2, SLC25A32, SHMT1, TCN1, SLC19A3

Column: 1471-2350-12-150-S2.DOC-2-Gene_2
Caption: 5**2**  Additional file 2330 folate-related SNPs assayed in men in the Normative Aging Study  Click here for file
Genes (5): UBE2N, TCN1, TCN2, TYMS, UBE2I

Column: 1471-2350-12-150-S7.DOC-0-Gene
Caption: for folate or B-12 that reached FDR-significance levels (FDR-adjusted P ≤ 0.2) (Additional file **7**)  Additional file 7Gene-nutrient interactions and LINE-1 element methylation. The most statistically significant associations (P ≤ 0.02) for SNP by nutrient interactions in relation to the global genomic DNA methylation phenotype (LINE-1 elements) for men in the Normative Aging Study  Click here for file
Genes (6): MTHFD1L, MAT1A, DMGDH, FOLH1, BHMT, FTH1
